Paper: PMC10169658
Source: Rummagene, which extracts columns of genes from supplementary tables. Genes are given as human symbols even where the study used another organism, and not in the table's order.

Column: 41375_2023_1857_MOESM2_ESM.xlsx-Supplementary_Table_2-Supplementary_Table_2_List_of_genes_considered_drivers_of_myeloid_and_lymphoid_malignancies
Caption: were aligned to the human reference genome (GRCh37, Ensembl annotation) using the Isaac aligner (v3.16.0**2**)  Supplementary Table 2
Genes (73): APC, ASXL1, ASXL2, ATM, ATRX, BCOR, BCORL1, BRAF, BRCC3, CALR, CBL, CDH23, CDKN2A, CEBPA, CREBBP, CSF3R, CSNK1A1, CTCF, CUX1, DDX41, DDX54, DHX29, DNMT3A, EP300, ETNK1, ETV6, EZH2, FANCL, FBXW7, FLT3, GATA1, GATA2, GNAS, GNB1, IDH1, IDH2, JAK2, KDM5A, KDM6A, KIT, KMT2D, KRAS, MPL, MYC, NF1, NOTCH1, NPM1, NRAS, PHF6, PIGA, PPM1D, PRPF8, PTPN11, RAD21, RB1, RUNX1, SETBP1, SF1, SF3A1, SF3B1, SH2B3, SMC1A, SMC3, SRSF2, STAG2, SUZ12, TET2, TP53, U2AF1, U2AF2, WT1, ZBTB7A, ZRSR2

Column: 41375_2023_1857_MOESM2_ESM.xlsx-Supplementary_Table_2-Unnamed_1
Caption: were aligned to the human reference genome (GRCh37, Ensembl annotation) using the Isaac aligner (v3.16.0**2**)  Supplementary Table 2
Genes (64): ADGRV1, ARID1A, ATM, BCL2, BIRC3, BRAF, BTK, CARD11, CCND1, CD79A, CD79B, CHEK2, CREBBP, CXCR4, DDX3X, DIS3, DNMT3A, EP300, EZH2, FAS, FAT4, FBXW7, FOXO1, ID3, IKBKB, IL2RG, JAK1, JAK3, KLF2, KLHL6, KMT2D, KRAS, LRP1B, MAP2K1, MAPK1, MEF2B, MYBBP1A, MYD88, NFKBIE, NOTCH1, NOTCH2, NRAS, NSD2, PHF6, PLCG2, POT1, PTPRD, RPS15, RUNX1, SF3B1, STAT3, STAT5B, TBL1XR1, TCF3, TENT5C, TET2, TLR2, TNFAIP3, TNFRSF14, TP53, TRAF3, UBR5, XPO1, ZMYM3
